Paper: PMC4089025
Gene lists read by software from the paper's tables and supplementary files (Rummagene). Names were converted to human gene symbols, whatever the organism studied; row order is not kept.

Column: 12864_2014_6207_MOESM2_ESM.xls-H2H_pair_information-PosSymbol
Caption: Using interacting genomic regions from Hi-C data [18], we mapped H**2**  Additional file 2: Inter-H2H pairs with spatial interaction. Using interacting genomic regions from Hi-C data, 105 inter-H2H pairs with spatial interactions were identified (see the first sheet). And the detailed H2H pair information is also provided on another sheet. (XLS 370 KB)
Genes (1064): AAMDC, AASDHPPT, ABCD1, ABCE1, ABCG8, ABHD18, ABI3, ABITRAM, ACAD10, ACAD8, ACADSB, ACADVL, ACO2, ACOT13, ACP1, ACTN3, ACTR2, ADAM9, ADGRB3, ADGRG4, ADK, ADORA2A, ADPRM, AFDN, AFG2A, AFMID, AHSA1, AIMP1, AIMP2, AKAP1, AKAP11, AKAP13, AKIP1, ALDH1B1, ALG11, ALG6, AMDHD1, ANAPC11, ANAPC16, ANKIB1, ANKRD34A, ANKRD49, ANKRD62, ANKZF1, ANO6, AP3M2, AP3S1, AP4M1, AP4S1, AP5M1, APAF1, APEX1, APLF, ARFIP1, ARIH2, ARL6IP6, ARMC10, ARMC6, ARNT2, ARPC4, ARRB2, ARSK, ARV1, ASB7, ASPNAT, ATF4, ATF5, ATG13, ATG4A, ATG4B, ATM, ATP5F1C, ATP5PB, ATP6V0E2, ATP6V1A, ATP6V1C1, ATRAID, ATXN7, B2M, B3GALT6, BABAM2, BACE2, BAG4, BAMBI, BANF1, BASP1, BBS4, BCAP29, BCCIP, BCKDHA, BCL2L12, BCS1L, BHMT2, BICD1, BIVM, BKGD, BLM, BLZF1, BMPR1B, BORA, BRCC3, BROX, BTD, BTF3L4, BTG2, BUD23, BUD31, BYSL, BZW2, C12orf60, C14orf119, C19orf33, C19orf44, C1orf122, C1orf50, C2orf15, C4orf33, C5orf22, C6orf120, C8G, C9orf43, C9orf85, CABIN1, CALCOCO2, CAMSAP2, CAPN1, CAPZA1, CAPZA3, CATSPERD, CBX3, CBY1, CCDC126, CCDC136, CCDC146, CCDC18, CCDC22, CCDC40, CCM2, CCNK, CCS, CCT5, CCT6A, CDC123, CDC37L1, CDC40, CDC45, CDCA2, CDK2, CDS2, CDV3, CENPN, CENPO, CENPP, CENPQ, CEP135, CEP164, CEP350, CEP44, CEP57, CEP63, CEP68, CEP95, CEPT1, CES2, CFAP52, CFAP57, CHCHD7, CHL1, CHMP5, CHTF18, CHTOP, CIAO1, CIMAP1A, CIMIP5, CIRBP, CISD2, CKS1B, CLCN6, CLIP4, CNOT9, CNPY4, CNST, CNTD1, CNTNAP1, CNTNAP2, CNTROB, COA8, COG2, COL4A2, COL4A3, COL4A5, COMT, COQ4, COQ6, COQ9, COX4I1, CPSF2, CPSF3, CPSF4, CPTP, CREB3, CREB3L4, CREBL2, CRELD2, CREM, CRHR1, CRIPT, CSAG1, CSNK2B, CSTF1, CTDP1, CTNNA1, CTNS, CTSA, CTU2, CUL4A, CUTC, CUX1, CWC27, CXorf58, CYB561D2, CYB5D1, CYB5D2, CYP4V2, D2HGDH, DAP3, DARS2, DBF4, DBI, DCAF11, DCAF13, DCAF4, DCAF6, DCLRE1B, DCPH1, DCST1, DCTN5, DDX20, DDX42, DDX49, DFFB, DHODH, DHX38, DHX9, DMAC2L, DMRTC2, DNAAF1, DNAAF19, DNAAF6, DNAAF8, DNAI1, DNAJB5, DNAJB9, DNAJC24, DNM1, DNTTIP1, DOK1, DORIP1, DPCD, DRAP1, DRC3, DTL, DTWD1, DTX3L, DUOX1, DUOXA2, DUS2, DUS4L, DYDC2, DYNLL1, DZIP3, E4F1, EAF1, EAF2, ECE2, EEF1AKMT3, EEF1B2, EFCAB7, EHD3, EIF2A, EIF2S1, EIF3I, EIF3J, EIF4E2, EIF5B, ELAPOR1, ELMOD3, ELP2, ELP4, ELP5, EMC10, EMC6, EMD, EME1, EME2, EMG1, ENOPH1, ENY2, EPC2, ERBB2, ERLEC1, ERMAP, ERMARD, ERP29, ETFRF1, EWSR1, EXOC3, EXOSC7, FAAP24, FAHD1, FAM133A, FAM162A, FAM167B, FAM216A, FAM217B, FANCD2, FANCM, FARS2, FASTKD2, FBH1, FBLN2, FBXL15, FBXL8, FBXO24, FBXO36, FBXO44, FCF1, FEN1, FGF18, FGF21, FGFR1OP2, FIG4, FIRRM, FKBP10, FKBP1C, FKBP4, FKBP6, FKRP, FLYWCH1, FMNL1, FOXF1, FOXI2, FOXRED1, FPGT, FRG1, FRMD6, FTO, FZD10, FZD6, G3BP1, GABPA, GALK2, GALNT17, GANC, GARRE1, GATC, GCKR, GCNA, GCNT1, GDI1, GEN1, GGPS1, GID4, GID8, GIGYF2, GLB1L3, GLIPR1L2, GLRX5, GMPR2, GNG3, GNL3, GNPAT, GNPTG, GOLT1B, GPALPP1, GPATCH11, GPN1, GPR137C, GPR27, GPRIN2, GPS1, GRK4, GSTCD, GSTT2, GSTZ1, GTF2H1, GTF2H3, GTF2IRD2B, GTF3C4, GUCY2D, H1-0, H2AC11, H2AC12, H2AC13, H2AC16, H2AC19, H2AC20, H2AC6, H2AC8, H2BC1, H2BC14, H2BC15, H2BC17, H2BC26, H3-3A, HADHB, HAGHL, HARS2, HAUS1, HAUS2, HEXD, HFE, HGS, HHIP, HIGD2A, HLA-A, HLA-G, HMBOX1, HMGA1, HMGCR, HMMR, HNRNPA1, HNRNPH2, HNRNPH3, HOOK3, HS2ST1, HSCB, HSD11B1L, HSF1, HSFX2, HSPA14, HSPA1A, HSPE1, HTRA2, HYPK, IER2, IFI27L1, IFT122, IGHMBP2, IK, IKBKG, IL17D, IL17RB, ILK, IMP4, INHA, INO80E, INVS, IRAK4, ISCA2, ISL1, ITPKC, ITSN1, IZUMO4, JKAMP, JRKL, KATNIP, KCNK13, KCTD11, KCTD16, KCTD2, KDM1B, KDM4D, KHNYN, KIAA0586, KIAA1328, KIF15, KIF1C, KIF20A, KIF4A, KIFC2, KLC4, KLF13, KLF3, KLHDC3, KLHL18, KLHL2, KLHL23, KNTC1, KPNB1, LACC1, LDAF1, LIAS, LIN52, LMLN, LNP1, LRRC14, LRRC42, LRRC45, LRRC46, LRRC49, LRRC51, LRRC8A, LRRIQ1, LRSAM1, LRWD1, LSM3, LYPLAL1, LYRM1, MAD2L1BP, MAF1, MAP2K1, MAP2K5, MAPDA, MAPKAPK5, MASTL, MCHR1, MCM4, MCM8, MDH1, MDH2, MED29, METTL25, METTL25B, MFAP3, MFSD11, MGAT2, MGME1, MIER1, MIS12, MLH1, MLLT11, MOCS3, MORN2, MORN5, MOSPD2, MPHOSPH10, MPST, MRM3, MRPL18, MRPL30, MRPL32, MRPL37, MRPL40, MRPL49, MRPL54, MRPL57, MRPS11, MRPS12, MRPS18B, MRPS18C, MRPS7, MRRF, MRTO4, MSH3, MTBP, MTHFD1, MTNAP1, MTREX, MTRR, MTX1, MUC3B, MVK, MZT2B, NAGS, NANOGP8, NBR1, NCAPD2, NCAPG, NCAPH2, NCBP1, NCDN, NCSTN, NDC80, NDEL1, NDOR1, NDUFA1, NDUFA13, NDUFAF2, NDUFAF3, NDUFAF5, NDUFAF7, NDUFAF8, NDUFB3, NDUFB5, NDUFB9, NDUFS2, NDUFS3, NDUFV1, NEK11, NFKBIB, NFKBIL1, NFYA, NHLRC2, NHLRC3, NIF3L1, NIP7, NIPBL, NIT1, NKIRAS2, NLN, NLRP4, NMNAT1, NMT1, NNT, NOC4L, NOP9, NOXA1, NPAS1, NSA2, NSDHL, NSUN3, NTN1, NUBP2, NUDT1, NUDT22, NUDT4, NUP188, NUP58, NUSAP1, NXPH3, OCIAD1, ODR4, OFD1, OGFOD1, OGFOD2, OPRL1, OPTN, ORAI3, ORC3, ORC6, OSMR, OSTF1, OXNAD1, PAAF1, PACRG, PAICS, PAPOLA, PARD6A, PARG, PARP2, PARP3, PATJ, PCIF1, PCNT, PDCD11, PDE3B, PDHX, PDIA2, PDIA3, PEA15, PEG10, PEX11B, PEX13, PFDN6, PGAM1, PGBD4, PHF7, PHKB, PHOSPHO2, PIAS3, PIBF1, PIGG, PIGQ, PIGW, PIGX, PKIB, PKP4, PLD3, PMM2, PMPCA, PNKD, PNMT, PNO1, POFUT1, POLH, POLK, POLR1C, POLR2A, POLR2F, POLR3D, POLR3F, POLR3G, POP1, PPCS, PPFIA3, PPHLN1, PPME1, PPP2R5A, PPWD1, PQBP1, PRDX5, PRELID1, PRIMPOL, PRKCSH, PRMT7, PRORP, PRPF31, PRPF38A, PRPF4, PRR11, PRR19, PRR3, PSENEN, PSMB9, PSMC5, PSMD13, PSMG2, PTCD2, PTCD3, PTDSS1, PTK2B, PTPA, PTPN4, PXMP2, QPCTL, QRSL1, QTRT2, R3HDM1, RAB22A, RABL2A, RAD17, RAD51, RAD51AP1, RAD51C, RAD9B, RAI1, RALGPS1, RANBP1, RASAL2, RASSF7, RBBP4, RBBP6, RBM10, RBM3, RBM7, REEP6, RELL2, RER1, RFXANK, RGL1, RGP1, RGS9BP, RHNO1, RHPN1, RIBC1, RIBC2, RIOK1, RITA1, RMI1, RNF115, RNF123, RNF138, RNF167, RNF169, RNF213, RNF214, RNF31, RNF32, RNF40, RNF5, RNFT2, RNMT, RO60, ROMO1, ROR1, RPA1, RPAIN, RPAP2, RPL15, RPL28, RPL34, RPL7A, RPN2, RPP38, RPRD1B, RPS18, RPS27A, RPS28, RPS6KB1, RREB1, RRP1B, RSPRY1, RTL4, RUNDC1, RUSC1, RUVBL2, S100PBP, SACM1L, SAFB, SALL3, SAMD15, SAP30BP, SCAMP1, SCNM1, SCRN3, SCX, SCYL2, SDHA, SDHAF2, SDHD, SEC61B, SENP3, SENP8, SERPINI1, SETD5, SF3A2, SF3B3, SFXN2, SFXN3, SGSM2, SHLD2, SIPA1L3, SKIC2, SKP2, SLC22A4, SLC25A27, SLC26A11, SLC29A4, SLC31A1, SLC35A3, SLC35A4, SLC35A5, SLC38A12, SLC38A6, SLC39A13, SLC39A7, SLC39A9, SLC3A2, SLC4A1AP, SLC52A2, SLC66A1, SLC9D1, SLIRP, SLX1A, SLX1B, SLX9, SMAD1, SMC4, SMCHD1, SMCR8, SMIM19, SMPD2, SNAP47, SNRNP25, SNRPA, SNRPD3, SNTG2, SNX17, SNX25, SNX30, SOCS4, SON, SOWAHC, SOX1, SOX17, SP4, SP5, SPA17, SPACA5, SPACA9, SPATA1, SPATA17, SPATA33, SPCS1, SPCS2, SPECC1L, SPHK2, SPIN1, SPPL2B, SPRED1, SPRTN, SPTBN4, SRD5A1, SRR, SRRD, SRSF11, SS18L1, SS18L2, SSBP1, SSNA1, SSPN, SSR4, SSTR5, STAG3, STK16, STK36, STKLD1, STRADB, STUB1, STX17, STXBP4, SUGCT, SULT1A3, SULT1A4, SUPT6H, SURF2, SWI5, SWT1, SYNGR4, SZT2, TACC3, TADA2A, TAS1R1, TATDN3, TBC1D17, TBC1D22B, TBCB, TBX2, TCEANC2, TCF12, TCP11L2, TCTA, TDRD10, TECPR2, TERF2IP, TEX55, TGFB2, TGS1, THAP2, THAP6, THNSL1, THOC6, TIGD5, TIMM10B, TIMM21, TIMM23B, TIMM29, TIPARP, TKFC, TKTL1, TLX3, TMA7, TMEM138, TMEM169, TMEM175, TMEM176A, TMEM198, TMEM208, TMEM43, TMEM63B, TMEM79, TMEM80, TMEM8B, TMTC3, TMUB2, TMX2, TNFAIP1, TOE1, TOGARAM1, TOX4, TPCN1, TRABD, TRAF7, TRAPPC11, TRAPPC2L, TRAPPC4, TRHDE, TRIM46, TRIM71, TRIM73, TRIP13, TRMT13, TSC2, TSC22D2, TSEN34, TSNAX, TSNAXIP1, TSPAN32, TSPAN4, TTC16, TTC21A, TTC3, TTC31, TTLL5, TTLL9, TUBA4B, TUBG1, TWSG1, TXNDC17, TYMS, TYW3, U2SURP, UBA5, UBAC2, UBAP2L, UBE3B, UBE3C, UBFD1, UBIAD1, UBR7, UBTD1, UHRF1, UNC50, UNC79, UQCR10, UQCRH, URB2, USP20, USP27X, USP35, USP38, USP5, UST, UTP15, UTP4, VMA12, VMAC, VMP1, VPS13D, VPS16, VPS26B, VPS37A, VSTM2B, VTI1A, WASF3, WDR20, WDR25, WDR3, WDR62, WDR81, WDR83, WDR93, WHR1, WRAP53, WRN, XKR9, XPNPEP3, XPOT, XRCC4, XRCC6, ZBTB1, ZBTB37, ZBTB43, ZBTB49, ZC3H12A, ZC3H12C, ZC3H18, ZCCHC17, ZDHHC16, ZFAND3, ZFPL1, ZFYVE19, ZFYVE21, ZGPAT, ZMYND15, ZNF174, ZNF189, ZNF22, ZNF277, ZNF326, ZNF37A, ZNF398, ZNF408, ZNF449, ZNF473, ZNF474, ZNF485, ZNF511, ZNF524, ZNF534, ZNF568, ZNF576, ZNF596, ZNF639, ZNF646, ZNF664, ZNF740, ZNF791, ZNF81, ZNF830, ZNHIT1, ZSWIM3, ZWILCH

Column: 12864_2014_6207_MOESM2_ESM.xls-H2H_pair_information-NegSymbol
Genes (1045): AAMP, AARSD1, ABCB9, ABCG5, ABHD17B, ACAA2, ACACA, ACAD11, ACD, ACHE, ACIN1, ACOT8, ACTMAP, ADAMTS4, ADCY3, ADIPOR1, AFAP1, AGAP4, AGPAT1, AIDA, AK8, AK9, AKR7A2, AKT1S1, ALDH3A1, ALDH6A1, ALG12, ALG2, ALG3, ALKBH1, ALKBH4, ALYREF, AMMECR1L, ANAPC1, ANAPC10, ANAPC13, ANAPC2, ANKMY2, ANKRA2, ANKRD13C, ANKRD16, ANKRD27, ANKS3, AP3M1, AP4B1, APBA3, APBB3, APCDD1L, APIP, APOO, AQP4, AREL1, ARFIP2, ARFRP1, ARHGAP1, ARHGAP9, ARID3C, ARID4B, ARL16, ARL3, ARPC5, ASB3, ASCC1, ASCC3, ASH1L, ASTE1, ATAD1, ATG12, ATG3, ATG9A, ATP5F1A, ATP5MK, ATP5PD, ATP5PF, ATP6V0A4, ATP6V1D, ATP6V1G2, ATP7B, ATPAF2, AUP1, AURKA, B4GALT6, BAG1, BAG5, BAP1, BCAP31, BLVRB, BOLA2, BOLA2B, BOP1, BRAP, BRCA1, BRD8, BRD9, BSCL2, BTBD7, BTG4, C11orf21, C11orf68, C11orf71, C19orf47, C21orf58, C22orf23, C2CD3, C9orf78, CAGE1, CALR3, CAPN14, CAPRIN2, CAPS2, CASK, CASP3, CBARP, CBLN3, CBLN4, CBX5, CCDC121, CCDC122, CCDC127, CCDC142, CCDC148, CCDC191, CCDC38, CCDC47, CCDC51, CCDC59, CCDC78, CCDC82, CCDC87, CCDC88A, CCDC92, CCR10, CCT6B, CD247, CDC26, CDC42SE1, CDCA3, CDCA5, CDNF, CEBPZ, CEMIP2, CENPK, CENPL, CEP104, CEP19, CEP290, CEP76, CEP89, CERT1, CETN2, CFAP184, CFAP276, CFAP97, CHCHD4, CHDH, CHEK2, CHIC2, CHMP1A, CHPF, CHST1, CHTF8, CIAO2B, CIAPIN1, CIB1, CINP, CIP2A, CIZ1, CLHC1, CLIP1, CLMB, CMC2, CNOT7, COA3, COA4, COA5, COG4, COG5, COG8, COL25A1, COL4A1, COL4A4, COL4A6, COMMD8, COPA, COPE, COPS2, COQ8B, COX11, COX15, CPEB3, CRAT, CRYZ, CRYZL1, CSAD, CSRP2, CSTF3, CTDNEP1, CUL2, CWC15, CXCL16, CYB561A3, CYP39A1, DALRD3, DCAF12L1, DCAF16, DCAKD, DCDC1, DCLRE1A, DCST2, DCUN1D2, DCUN1D3, DDB1, DDT, DDX24, DDX28, DDX31, DDX5, DDX51, DDX54, DEAF1, DENND2B, DENND4A, DEPDC4, DERL2, DESI1, DHFR, DHFR2, DHRS1, DHX29, DHX57, DIDO1, DIS3, DLG4, DMGDH, DNAAF10, DNAH3, DNAI4, DNAI7, DNAJC14, DNAJC17, DNAJC27, DNAJC30, DNAJC7, DNASE1L1, DOCK4, DOCK7, DOLK, DPH3, DPM1, DRAM2, DRC10, DRC9, DROSHA, DST, DUOX2, DUOXA1, DUSP15, DXO, DYDC1, DYNLT2, DZANK1, EARS2, EBF3, EBNA1BP2, EEF1D, EEIG1, EFS, EFTUD2, EID2, EIF1AD, EIF2B1, EIF2B4, EIF4E3, ELF4, ELP1, EMC1, EMC7, EMC8, ENKD1, ENKUR, ENO1, ENTR1, EPB41L4A, EPHA4, EPM2AIP1, ERCC8, ERG28, ERH, ERI2, ERP44, ESF1, EXD1, EXOC5, EXOC8, EXOSC1, EXOSC5, EXT1, FAM114A2, FAM153A, FAM161B, FAM217A, FAM219A, FAM221B, FAM227B, FAM24B, FAM76B, FAM78B, FAM90A1, FAM9B, FANCB, FASTKD3, FAU, FBXL13, FBXL6, FBXO15, FBXO2, FBXO5, FBXO8, FBXW2, FBXW5, FBXW7, FERRY3, FITM2, FIZ1, FKBP15, FKBP3, FOXL2, FOXM1, FSAF1, FTH1, FTSJ3, FUT1, FYN, FZD8, G6PD, GABPB2, GABRA3, GABRB2, GAK, GALNS, GARIN5A, GART, GAS1, GBA2, GDAP2, GFM2, GGA3, GLA, GLB1L, GLMN, GLOD4, GLT8D1, GLUD1, GNG5, GNGT2, GNL1, GOLGA2, GOLIM4, GON7, GORASP1, GPANK1, GPATCH2, GPC2, GPN3, GRIN2A, GSTA4, GTF2IRD2, GTF3C1, GTPBP2, GUCD1, GYS1, H2AC1, H2AC14, H2AC15, H2AC17, H2AC18, H2AC21, H2AC25, H2AC7, H2AZ1, H2BC11, H2BC12, H2BC13, H2BC21, H2BC3, H3-3B, H3C4, HACL1, HADHA, HAGH, HAND2, HARBI1, HARS1, HCFC1R1, HCN4, HDAC3, HDLBP, HEATR5B, HELQ, HERC2, HEXA, HIGD2B, HIP1, HIRA, HIRIP3, HNRNPA2B1, HNRNPDL, HNRNPK, HNRNPR, HOXA11, HPS4, HPS5, HS3ST3A1, HSDL1, HSF2BP, HSFX1, HSP90AA1, HSPA1L, HSPD1, HTR4, HYCC2, ICA1L, IDH3G, IFT20, IFT25, IFT80, IGK, IGSF11, IKBIP, IKZF5, IL17B, IL4I1, IL6ST, ILRUN, IMMP1L, INCA1, INIP, INKA2, INO80, INTS11, INTS12, INTS13, INTS7, INTS9, IQCB1, IRF2BP2, IRF3, IRGQ, IRS2, IRX2, ISG20L2, ITFG1, ITGB1BP1, ITGB3BP, JAKMIP1, JMJD4, JMJD6, KARS1, KBTBD3, KBTBD4, KCNG3, KCNK9, KCTD10, KCTD21, KCTD9, KIAA0319L, KIAA0753, KIAA1143, KIF9, KIN, KLF6, KLHL28, KMT2C, KPNA1, KRIT1, KRTCAP2, KYAT1, L2HGDH, L3HYPDH, LACTB2, LAPTM4A, LARGE1, LATS1, LCMT2, LHX6, LIG1, LIMD2, LIN7C, LINS1, LMBRD2, LMF2, LMNTD2, LONP1, LOXL3, LRCH4, LRRC40, LRRC41, LRRC57, LRRIQ3, LSM1, LSM7, LSS, LTAP1, LYAR, LYPD4, LYRM4, LYSMD1, LZIC, MAGEA12, MARF1, MBD4, MBOAT7, MBTPS1, MCEE, MCM7, MCOLN3, MDH1B, MEA1, MED14, MED19, MED20, MED22, MED31, MED8, MEF2B, MEMO1, METTL1, METTL18, METTL4, METTL6, MEX3A, MFSD8, MICOS13, MIMS1, MIPEP, MITD1, MIX23, MMAB, MMADHC, MMS19, MMUT, MNX1, MOB3A, MORN1, MPC2, MPLKIP, MRE11, MRGPRG, MRGPRX1, MRM2, MROH8, MRPL10, MRPL13, MRPL14, MRPL2, MRPL21, MRPL27, MRPL43, MRPL46, MRPL47, MRPL50, MRPL51, MRPS27, MRPS34, MST1, MTCP1, MTERF3, MTHFR, MTOR, MUTYH, MYO19, MYO9A, NAA38, NAA50, NACC2, NAP1L3, NAT9, NBPF20, NCAPD3, NCBP2, NDUFA11, NDUFA2, NDUFA7, NDUFA8, NDUFB1, NDUFB11, NDUFS1, NEDD8, NELFE, NEURL2, NFS1, NFXL1, NFYB, NGEF, NKIRAS1, NME7, NMRK1, NOC2L, NOL8, NOL9, NOP14, NOP16, NPAT, NPC2, NPHP3, NPRL2, NRCAM, NRL, NSL1, NSUN2, NTHL1, NUDCD1, NUDCD2, NUDT21, NUDT5, NUDT6, NUFIP1, NUMA1, NUP62, NUP62CL, NUP88, NUP98, OARD1, OAT, OBSL1, OIP5, ORC1, OSBPL10, OSBPL3, OSGEP, P3H1, P3H4, PACSIN2, PAF1, PAFAH1B3, PALB2, PARP9, PATL2, PATZ1, PAX3, PAXBP1, PBLD, PBRM1, PCDH9, PCED1A, PCID2, PCNA, PCSK4, PCSK7, PDAP1, PDCD10, PDZD11, PDZD7, PDZD9, PECR, PEX1, PEX11A, PFDN2, PFN2, PGAP3, PGAP4, PHB2, PHETA1, PHF10, PHF5A, PIEZO1, PIGF, PIGP, PLAG1, PLAGL2, PLCZ1, PLEKHJ1, PLOD3, PLXNA4, PLXNB1, PMEL, PMS2, PNCK, POFUT2, POGLUT2, POLDIP2, POLDIP3, POLE, POLE3, POLL, POLR1A, POLR2I, POLR2L, POLR3C, POLR3GL, POLR3K, POMC, POMT2, POTEH, PPAT, PPIL3, PPIL6, PPM1K, PPP1R10, PPP1R3D, PPP2R3C, PPP3CA, PRDM10, PRKCQ, PRKDC, PRKN, PROSER1, PRPF40A, PSD, PSMA1, PSMA2, PSMA7, PSMD10, PSME2, PSME3IP1, PSPH, PTCD1, PTGES2, PTRH1, PTRH2, PURG, PUS10, PUS7L, PXDC1, PYY, RAB11FIP2, RAB24, RAB2B, RAD21, RAF1, RANBP10, RARS2, RB1CC1, RBKS, RBM18, RCHY1, RECQL, RECQL4, RECQL5, RETREG3, RETSAT, REV3L, RFNG, RGS11, RGS19, RHBDD3, RHOA, RIDA, RMND1, RNF113A, RNF166, RNF170, RNF25, RPGRIP1L, RPL12, RPL18, RPL36AL, RPL4, RPL9, RPS2, RPS25, RPS29, RPUSD1, RRP8, RRP9, RSF1, RSPH1, RSRC2, RTL1, RTN4IP1, RUMY4, RWDD4, RXRB, S100A13, SAFB2, SARS2, SASS6, SCLT1, SCN4B, SCO1, SCRIB, SDF2, SDF4, SEC16A, SEC22C, SERINC1, SERINC4, SERP1, SETD3, SF3A1, SFMBT1, SFT2D1, SGCE, SGSH, SGTB, SH3TC2, SH3YL1, SHARPIN, SHC1, SHE, SHISA2, SHPK, SIAE, SIAH2, SIRT2, SIRT3, SKA2, SKA3, SKIC3, SLC20A2, SLC25A11, SLC25A32, SLC25A40, SLC25A6, SLC2A14, SLC39A1, SLC39A6, SLC5A6, SLC6A3, SLC7A3, SLC7A6OS, SLX4, SMC1A, SMC1B, SMC6, SMG1, SMG5, SMG6, SMPD4, SMYD4, SNRNP40, SNRPD2, SNW1, SNX5, SPART, SPATA2L, SPATA6L, SPRING1, SPSB3, SREK1IP1, SRPRA, SRSF2, SRSF9, ST13, ST7L, STRBP, STRN3, STRN4, STX10, STX8, STYXL1, SUGP2, SUPT16H, SUPT7L, SURF1, SURF4, SVBP, SYNCRIP, TADA3, TAF1D, TAF5L, TAF6, TAF9, TAOK3, TAP1, TAPT1, TATDN1, TAX1BP3, TBC1D16, TBX5, TCP1, TDP2, TDRP, TEPSIN, TEX14, TEX28, TFAP4, TFB2M, TFPT, THAP10, THAP4, THAP5, THAP8, THBS3, THOC7, THRB, THYN1, TIGD1, TIGD4, TIMM17B, TIMM23, TIMM8B, TIMM9, TJP1, TK1, TLN1, TM2D2, TMED5, TMED8, TMEM116, TMEM123, TMEM127, TMEM129, TMEM130, TMEM143, TMEM167A, TMEM176B, TMEM186, TMEM192, TMEM203, TMEM205, TMEM217, TMEM234, TMEM243, TMEM250, TMEM258, TMEM53, TMEM59, TMEM68, TMEM87A, TNFRSF10A, TNPO3, TOM1L2, TOMM70, TOP3A, TP53, TPGS2, TPMT, TPR, TPST2, TRADD, TRAK2, TRAPPC1, TRAPPC2, TRIAP1, TRIM23, TRIM35, TRIM59, TRIM74, TRIP12, TRMT112, TRMT1L, TRMT2A, TRMT5, TRMT6, TRPC5, TRPT1, TRUB2, TSGA10, TSLIG1, TSPAN19, TSR1, TSR3, TSSK6, TST, TSTD2, TTC13, TTI1, TTI2, TUBA4A, TUBD1, TUBE1, TUBGCP2, TXNDC12, TXNDC16, TXNDC9, TXNL4B, TXNRD2, TYW5, U2AF1L4, UBA6, UBE2D3, UBTF, UCHL5, UCK1, UFD1, ULK4, UROS, USP24, USP36, USP37, USP46, VCF1, VIPAS39, VMA22, VPS29, VPS35, VPS52, VRK3, WARS1, WASF1, WBP11, WDFY3, WDHD1, WDR12, WDR27, WDR46, WDR77, WDR83OS, WDR87, WFDC3, WNT7B, XPA, XPC, XPO5, XRCC3, XRRA1, YARS1, YES1, YIPF2, YIPF3, YIPF5, YME1L1, YRDC, YY1AP1, ZBED3, ZBED5, ZBTB25, ZBTB4, ZBTB44, ZCRB1, ZDHHC24, ZDHHC3, ZDHHC6, ZFC3H1, ZFTRAF1, ZMAT5, ZMYM5, ZMYND12, ZNF142, ZNF182, ZNF248, ZNF319, ZNF425, ZNF436, ZNF490, ZNF496, ZNF566, ZNF597, ZNF668, ZNF721, ZNF75D, ZRANB3, ZSCAN32, ZZEF1
